Source: Rummagene, which extracts columns of genes from supplementary tables. Genes are given as human symbols even where the study used another organism, and not in the table's order.

Genes (9): CAMK2D, IRAK1, KRAS, ARHGDIB, YWHAQ, RAPGEF1, ZNF274, RPS6KA6, GAB1
Column: SCI2019-8913287.nxml--Gene_symbol; SCI2019-8913287.nxml--Ensembl
Caption: yellow modules, 21 genes (Table 1) are in the Wnt pathway. All 9 genes (**Table 2**)  Nine genes enriched in neurotrophic signaling pathways in salmon moduleENSG00000145349ENSG00000107263ENSG00000184216ENSG00000171606ENSG00000134308ENSG00000111348ENSG00000133703ENSG00000109458ENSG00000072133

Paper: PMC6476005
